Gene lists read by software from the paper's tables and supplementary files (Rummagene). Names were converted to human gene symbols, whatever the organism studied; row order is not kept.

Genes (19): CD8A CD19 IDO1 TBX21 CD14 CD274 NCAM1 CD4 PTPRC CCR7 CEACAM8 CCR4 VEGFA IL7R IL10 MRC1 CXCR3 CD33 CD68
Column: Table_1.DOCX-0-Marker
Caption: Fluidigm according to the manufacturer's recommendations. The antibodies and reporter isotopes are listed in **Table S1**  Click here for additional data file

Paper: PMC7010913
